Gene lists read by software from the paper's tables and supplementary files (Rummagene). Names were converted to human gene symbols, whatever the organism studied; row order is not kept.

Genes (63): ACTB, ADAM22, AGPAT1, ARHGEF7, B2M, BCAT2, CAPN2, CASC3, CETN2, CYC1, CYCS, EEF1A1, EIF2B2, EIF4A2, EZR, GAPDH, GPS1, GUSB, HDAC1, HLA-A, HLA-B, HMBS, HNRNPL, HPRT1, HTR2C, HYAL2, ILF2, IPO8, MLF2, MPRIP, NUMA1, PGK1, PMM1, POLR2A, POLR2K, PPIA, PPP1CC, PRDX6, PSMA5, PSMB6, PSMD7, RNPS1, RP2, RPL13A, RPL37A, RPL41, RPLP0, SDHA, SIGMAR1, SOD1, SRP14, TAGLN2, TAX1BP1, TBP, TFRC, TOP1, TTC1, TXNRD1, UBC, UBE2D2, WARS1, YES1, YWHAZ
Column: 41598_2021_85801_MOESM2_ESM.xlsx-Sup_Table_S2-Supplemental_Table_S2_xlsx_Human_reference_housekeeping_genes; 41598_2021_85801_MOESM2_ESM.xlsx-Sup_Table_S2-Unnamed_18
Caption: (‘housekeeping' genes) commonly used in human genomic experiments for normalization across the simulated PMI (Supplemental_Table_**S2**)  Supplementary Information 2

Paper: PMC7988150
